Source: Rummagene, which extracts columns of genes from supplementary tables. Genes are given as human symbols even where the study used another organism, and not in the table's order.

Genes (10): AKT1 CREB1 CTNNB1 EP300 ESR1 HIF1A IL1B JUN STAT3 TP53
Column: fendo-14-1257298.nxml--Targets
Caption: 5.0 indicates a good binding, and greater than 7.0 indicates a strong binding ( **Table 1**)  Docking results of core target proteins and core active componentsTP53AKT1JUNCTNNB1STAT3HIF1AEP300CREB1IL1BESR1

Paper: PMC10663945
